Paper: PMC8477535 (part 24 of 25)
Gene lists read by software from the paper's tables and supplementary files (Rummagene). Names were converted to human gene symbols, whatever the organism studied; row order is not kept.

Column: 12943_2021_1419_MOESM15_ESM.xls-C8_KC-1-Unnamed_0; 12943_2021_1419_MOESM15_ESM.xls-C8_KC-1-Gene
Caption: the type-1-associated chemokines CXCL9 and CXCL10 in myeloid cells, fibroblasts and endothelial cells (Tables S**14**)  Additional file 15: Table S14
Genes (510): ACP5, ACSL3, ACTB, ACTN1, ACTR3, ADD3, ADIRF, AGTRAP, ALDH2, ALDOA, ALG3, ANAPC11, ANGPTL4, ANKRD12, ANP32B, ANXA8, AP2S1, APOL3, APRT, AQP3, ARHGAP5, ARL6IP5, ARPC1B, ARPC4, ATF3, ATOX1, ATP1B3, ATP5MC1, ATP5MC3, ATP5ME, ATP5MF, ATP5MJ, ATP5MK, ATP5PF, ATP6V0B, ATP6V1F, AUP1, AURKAIP1, BAZ1A, BAZ2B, BHLHE40, BIRC5, BLOC1S2, BOLA3, BRK1, BTG1, BTG2, BTG3, C11orf98, C19orf33, CA2, CALM2, CALML3, CALML5, CAND1, CASP8AP2, CBR3, CCDC124, CCL20, CCL27, CCND2, CCNL1, CD52, CD55, CD59, CD9, CDC20, CDC37, CDC42EP1, CDH3, CDK1, CENPF, CENPU, CFL1, CHCHD2, CHD2, CIAO2B, CIMAP1B, CLIC1, CLTB, COMTD1, COX5A, COX5B, COX6B1, COX7A2, COX7B, COX8A, CRIP1, CRIP2, CST3, CSTB, CTBS, CTNNBIP1, CTSC, CTSL, CXCL13, CXCL14, CYB5A, DAPL1, DBI, DDT, DDX17, DDX5, DEGS1, DEK, DHRS1, DHRS7, DMKN, DNAJA1, DSP, DST, DSTN, DUOX1, DUOXA1, DUT, DYNLL1, EBNA1BP2, EDF1, EEF1A1, EHF, EIF1AX, EIF3F, EIF3L, EIF4B, EIF5, EIF6, ELOB, ELOVL1, ENO1, EPHB6, ERAP2, ETHE1, EWSR1, EZR, FABP7, FAM162A, FGD6, FKBP1A, FKBP2, FNBP4, FOSB, FOSL1, FTH1, FTL, FUS, FYB1, GAPDH, GATB, GATM, GBP1, GBP2, GFUS, GGNBP2, GIMAP7, GJB2, GLUL, GNG5, GOLGB1, GPBP1, GPNMB, GPR15LG, GPX4, GSTP1, H1-0, H1-10, H1-2, H2AX, H3-3B, H4C3, HBP1, HCAR3, HELLS, HES1, HIGD1A, HINT2, HLA-A, HLA-DRA, HMGA1, HMGB2, HNRNPA1, HNRNPA2B1, HNRNPAB, HNRNPR, HOPX, HOXA9, HP1BP3, HRH2, HSBP1, HSD3B7, HSPA1A, HSPB1, HSPE1, IDH2, IER2, IER3, IFI27, IFITM3, INSIG1, IRF1, ISOC2, JPT1, JTB, JUN, JUNB, KCNK7, KIF2A, KLK11, KLK8, KRT1, KRT14, KRT15, KRT16, KRT17, KRT6A, KRT6B, KRT6C, KRTCAP2, KRTDAP, LAMTOR1, LAMTOR2, LAMTOR5, LDHA, LDHB, LGALS3, LGALS7, LGALS7B, LIMD2, LRRC59, LRRFIP2, LSM7, LTB, LTB4R, LY6D, LYPLA2, MANF, MAP1B, MAP3K8, MCM6, MDK, MEAF6, MIB2, MICOS10, MICOS13, MIF, MKI67, MKKS, MMP28, MRPL20, MRPL27, MRPL4, MRPL41, MRPL43, MRPL51, MRPL52, MRPL57, MRPS12, MRPS21, MRPS24, MRPS34, MRPS6, MT-ATP8, MT-ND1, MT-ND4, MT-ND5, MT1E, MT1G, MT1H, MT1M, MT1X, MT2A, MTCH2, MTLN, MYDGF, MYL6, NACA, NAMPT, NAP1L1, NCOA7, NDUFA1, NDUFA6, NDUFB2, NDUFB3, NDUFB7, NDUFB9, NDUFS5, NDUFS6, NDUFS7, NDUFS8, NEDD8, NFIX, NFKBIA, NFKBIZ, NHP2, NINJ1, NME1, NME2, NOL7, NOP10, NOP53, NUSAP1, OAT, OST4, OVCA2, PA2G4, PABPC1, PAK2, PCLAF, PDCD5, PDIA3, PDZK1IP1, PELI1, PERP, PFDN6, PFN1, PGAM1, PGF, PGLS, PHB1, PHGDH, PIAS1, PIM2, PIP4P1, PKP1, PLA2G3, PLAAT4, PLAU, PLP2, PLSCR3, PMAIP1, PMP22, PNISR, PNN, PNRC1, PNRC2, POLD2, POLE4, POLR2F, POLR2I, POLR2L, POMP, PPDPF, PPIB, PPIC, PPP1CC, PRC1, PRPF39, PRR13, PRSS22, PRSS3, PRSS53, PSMA7, PSMD8, PTTG1, PYCARD, PYM1, PYURF, RAB10, RAB11A, RAB25, RAB38, RAB5C, RAB7A, RACK1, RAD23A, RANBP1, RBX1, REL, RNH1, ROMO1, RORA, RPL10A, RPL13, RPL13A, RPL17, RPL21, RPL22L1, RPL23A, RPL26, RPL26L1, RPL27A, RPL3, RPL30, RPL37, RPL4, RPL6, RPL7, RPL9, RPS14, RPS15A, RPS17, RPS18, RPS2, RPS20, RPS25, RPS27, RPS29, RPS3, RPS3A, RPS6, RPS9, RPSA, RRM1, RTCB, RTL8C, S100A10, S100A11, S100A16, S100A2, S100A6, S100A7, S100A8, S100A9, SAT1, SBSN, SCEL, SDC4, SEC11C, SEC61B, SEC61G, SELENOW, SEPTIN6, SERF2, SERPINB1, SERPINB12, SERPINB3, SERPINB4, SF3B4, SFT2D1, SH3BGRL3, SLC25A5, SLC39A4, SLC3A2, SLC50A1, SLIRP, SLPI, SMC4, SNRPE, SNRPG, SNU13, SOD1, SOD2, SPCS1, SPINT2, SPRR1B, SPRR2A, SPTSSA, SQLE, SQSTM1, SRD5A1, SRSF5, SSR4, STMN1, STMP1, SULT2B1, SYNE2, TALDO1, TIMM13, TIMM8B, TIMP1, TINCR, TIPARP, TK1, TMA7, TMED10, TMEM141, TMEM147, TMEM40, TMEM79, TMEM9B, TMPRSS4, TMSB10, TNFAIP3, TNFAIP8, TNFRSF12A, TOB1, TOMM5, TPI1, TPPP3, TPR, TRAPPC2L, TRAPPC5, TRIR, TRPT1, TSEN34, TSPO, TUBB6, TXN, TXNDC17, TXNIP, TXNRD1, TYMP, UBC, UBE2D2, UBL5, UQCC2, UQCR10, UQCR11, UQCRFS1, UQCRQ, VDAC1, VDAC2, WAPL, WNT3, WSB1, ZC2HC1A, ZFAND5, ZFP36, ZFP36L1, ZNF207, ZNF267

Column: 12943_2021_1419_MOESM15_ESM.xls-C9_FB-2-Unnamed_0; 12943_2021_1419_MOESM15_ESM.xls-C9_FB-2-Gene
Caption: the type-1-associated chemokines CXCL9 and CXCL10 in myeloid cells, fibroblasts and endothelial cells (Tables S**14**)  Additional file 15: Table S14
Genes (671): ACHE, ACKR1, ACTB, ADAMDEC1, ADD3, ADH1B, ADIRF, AEBP1, AHNAK, ALDH2, ALDOA, ALG3, ANAPC11, ANGPTL2, ANGPTL4, ANKRD12, ANPEP, ANXA1, AOX1, AP2S1, AP3S1, APCDD1, APRT, AQP1, ARF4, ARHGAP15, ARHGAP29, ARHGDIB, ARPC1B, ASS1, ATP2A2, ATP5F1E, ATP5MC1, ATP5MC3, ATP5MF, ATP5MJ, ATP5MK, ATP5PD, ATP5PF, ATP6V0B, ATP6V1G1, AURKAIP1, BASP1, BATF3, BOLA3, BST2, BTG1, C11orf98, C1QTNF1, C1R, CADM3, CALD1, CALR, CALU, CANX, CAPG, CATSPERZ, CAVIN1, CCDC124, CCL2, CCL5, CCN5, CCNI, CCR7, CD151, CD24, CD247, CD248, CD37, CD3E, CD3G, CD44, CD52, CD59, CD63, CD74, CD81, CD9, CDC42EP2, CDH13, CDK2AP1, CDKN1A, CFD, CFH, CFL1, CHCHD2, CHL1, CHN1, CIAO2B, CIRBP, CKAP4, CLEC3B, CLIC1, CLIC4, CLIP3, CNIH1, CNIH4, CNN3, COL12A1, COL15A1, COL1A1, COL1A2, COL3A1, COL4A2, COL5A1, COL5A2, COL6A1, COL6A2, COL6A3, COL6A5, COPE, COPS8, CORO1A, COX5A, COX5B, COX6A1, COX6B1, COX7A1, COX7A2, COX7B, COX8A, CRABP2, CRIP1, CRISPLD2, CSTB, CTBS, CTSA, CTSH, CTSK, CTSL, CTSS, CXCL10, CXCL11, CXCL2, CXCL9, CYCS, CYP26B1, DAD1, DBNDD2, DCN, DDIT4, DDX5, DIO2, DKK2, DNAJB11, DNAJC3, DNAJC4, DNPH1, DPYSL2, DUT, DYNLL1, ECM1, EEF1A1, EEF1G, EEF2, EFEMP1, EHD2, EIF1, EIF1AX, EIF3D, EIF3E, EIF3F, EIF3H, EIF3L, EIF4A2, EIF4B, EIF4EBP1, ELOB, ELOC, EMC7, EMP1, EMP2, EMP3, ENG, ENO1, ENY2, EPHX2, ERH, EZR, FAM20C, FBLN1, FBN1, FDCSP, FGF7, FGL2, FILIP1L, FKBP10, FKBP1A, FKBP2, FNBP1, FOSL2, FSTL1, FSTL3, FTH1, FXYD6, FYB1, GALNT15, GAPDH, GBP1, GBP2, GFPT2, GGCT, GGT5, GIMAP4, GLDN, GLIS3, GLUL, GMPPB, GNB1, GNB2, GNG5, GOLGB1, GPI, GPX3, GPX4, GSTP1, GTF2A2, H1-4, H3-3B, HCLS1, HEBP1, HEG1, HIF1A, HIGD1A, HLA-A, HLA-B, HLA-DPA1, HLA-DPB1, HLA-DQA1, HLA-DQB1, HLA-DRA, HLA-F, HM13, HNMT, HNRNPDL, HPGD, HPRT1, HS6ST1, HSBP1, HSD17B10, HSP90B1, HSPA5, HSPA8, HSPE1, HSPG2, HTRA3, IER2, IFITM1, IFITM2, IFITM3, IFNGR1, IGBP1, IGFBP3, IGFBP4, IGFBP5, IGFBP7, IKBIP, IL1R1, IL33, IL3RA, ISCU, ISG15, ISLR, ISOC2, ITIH5, ITM2A, JPT1, JUN, JUNB, KCNK4, KDELR1, KDELR2, KRT14, KRT16, KRT5, KRT6A, KRTCAP2, KRTDAP, LAMTOR1, LAMTOR5, LAPTM4A, LAPTM5, LDHA, LGALS1, LGALS7B, LGALS9, LIMD2, LMAN1, LMAN2, LMCD1, LNX1, LOX, LRP1, LRRC32, LRRC59, LRRFIP2, LSAMP, LSM6, LSM7, LTB, LY6D, MAL, MAN1A1, MANF, MAP1LC3A, MAP3K8, MAPKAPK2, MARCKS, MASP1, MBNL2, MDH2, MEDAG, MEOX2, MESD, METRNL, MFAP2, MFAP5, MFGE8, MGST1, MGST3, MICOS10, MICOS13, MIF, MKKS, MME, MMP2, MORF4L2, MRGPRF, MRPL24, MRPL36, MRPL41, MRPL52, MSC, MT-CO1, MT-ND1, MT-ND5, MT1A, MT1E, MT1F, MT1G, MT1H, MT1M, MT1X, MT2A, MTHFD2, MTLN, MUSK, MXRA5, MYL12B, MYL6, NACA, NAMPT, NCBP2AS2, NDRG2, NDUFA1, NDUFA6, NDUFB10, NDUFB11, NDUFB2, NDUFB3, NDUFS5, NDUFS6, NDUFV2, NEDD8, NHP2, NID2, NME1, NNMT, NOP10, NOP53, NR4A1, NRP2, NUB1, NUDC, OSBPL8, OSR1, OST4, OSTC, OVCA2, P4HA1, P4HA2, P4HB, PA2G4, PABPC1, PALLD, PAM, PASK, PCBP1, PCED1A, PCSK1, PDCD5, PDGFRA, PDGFRB, PDIA4, PDIA6, PDPN, PFDN2, PFN1, PGAM1, PGK1, PHC2, PHLDA2, PHPT1, PID1, PIM2, PKM, PLA2G2A, PLAUR, PLIN3, PLOD2, PLP2, PLPP3, PLSCR1, PLXNA4, PMP22, PNISR, PNRC1, POLR2L, POMP, POPDC2, POSTN, PPIB, PPIC, PPP1CC, PRDX1, PRDX4, PRDX6, PRELP, PROCR, PRRX2, PSAP, PSMA7, PSMB3, PSMD8, PTGDS, PTGFRN, PTPRC, PTPRG, PTX3, PXDC1, PYURF, RABAC1, RABGAP1, RAC2, RACK1, RAMP3, RAN, RBL2, RBP1, RBP5, RBX1, RCN3, RER1, RETREG1, REXO2, RFTN1, RGS16, RHOC, RNASEH2C, RNASET2, RNF181, RNH1, ROMO1, RPL10A, RPL12, RPL13, RPL13A, RPL14, RPL17, RPL18, RPL18A, RPL21, RPL22, RPL22L1, RPL23, RPL23A, RPL24, RPL26, RPL27A, RPL29, RPL3, RPL30, RPL31, RPL32, RPL34, RPL35A, RPL37, RPL37A, RPL38, RPL39, RPL4, RPL5, RPL6, RPL7, RPL7A, RPL9, RPN1, RPS14, RPS15A, RPS16, RPS18, RPS2, RPS20, RPS23, RPS25, RPS27, RPS29, RPS3, RPS3A, RPS4X, RPS6, RPS9, RUNX1, S100A10, S100A11, S100A16, S100A2, S100A3, S100A4, S100A6, S100A7, S100A8, S100A9, SAR1A, SARAF, SDF4, SEC13, SEC61A1, SEC61B, SEC61G, SELENOF, SELENOH, SELENOM, SELENOP, SELENOS, SEPTIN4, SERF2, SERPINB4, SERPINB9, SERPINE2, SERPING1, SERPINH1, SH3BGRL, SH3BGRL3, SHC1, SKP1, SLC1A5, SLC22A3, SLC2A3, SLC35B1, SLC38A5, SLC39A14, SLC39A7, SLC39A8, SLC66A3, SLC9A9, SLCO2B1, SLFN5, SNED1, SNRPB2, SNRPD1, SNRPE, SNRPF, SNRPG, SNU13, SOD2, SOX4, SPAG16, SPARC, SPCS1, SPCS2, SPIB, SPON1, SPTBN1, SPTSSA, SQSTM1, SRGN, SRI, SRM, SRP14, SRPX, SRSF2, SRSF3, SRSF5, SSR1, SSR2, SSR3, SSR4, STAT1, STEAP1, STEAP2, STEAP4, STMN3, STOM, SURF4, SVIL, SYNGR2, TAGLN2, TGFBR2, TGFBR3, THBS1, TIMM13, TMA7, TMBIM6, TMED10, TMED2, TMED9, TMEM119, TMEM123, TMEM150C, TMEM163, TMEM167A, TMEM258, TMEM37, TMEM45A, TMEM50A, TMSB10, TMSB4X, TNC, TNFAIP3, TNFRSF14, TNFRSF1A, TNFSF10, TNFSF13B, TNXB, TOMM5, TOR3A, TPI1, TPM1, TRAPPC5, TRIR, TSC22D1, TSC22D3, TSPO, TUBA1B, TUBA1C, TUBB, TUBB2A, TUBB3, TUBB4B, TUBB6, TWIST2, TXN, TXNDC15, TXNDC17, TXNIP, TYMP, UAP1, UBD, UBL5, UBL7, UFM1, UGDH, UQCC2, UQCR10, UQCR11, UQCRFS1, UQCRQ, VAMP5, VCAM1, VCAN, VDAC1, VIM, WBP2, XAF1, YBX3, YIF1A, YIF1B, ZDHHC9, ZEB2, ZYX

Column: 12943_2021_1419_MOESM15_ESM.xls-C10_MPh-1-Unnamed_0; 12943_2021_1419_MOESM15_ESM.xls-C10_MPh-1-Gene
Caption: the type-1-associated chemokines CXCL9 and CXCL10 in myeloid cells, fibroblasts and endothelial cells (Tables S**14**)  Additional file 15: Table S14
Genes (457): A2M, ABCA1, ABCA6, ACP5, ACTB, ADA2, ADAMDEC1, AFF4, AHNAK, AIF1, AKAP9, ANAPC11, ANKRD12, ANXA1, ANXA2, ANXA4, AOAH, AP2A2, AP2M1, AP2S1, APOC1, APOE, ASAH1, ATF3, ATF5, ATG7, ATM, ATP2B1, ATP5F1E, ATP5MC3, ATP5ME, ATP5MF, ATP5MJ, ATP5MK, ATP6AP2, ATRX, AURKAIP1, B2M, BCL2A1, BHLHE40, BIRC3, BLVRB, BOLA3, BTG1, BTG2, C1QB, CALR, CCL13, CCL14, CCL17, CCL18, CCL23, CCL24, CCL3, CCL4, CCNL1, CCR7, CD14, CD163, CD209, CD27, CD300C, CD37, CD3D, CD3E, CD3G, CD46, CD48, CD52, CD68, CD74, CD83, CD84, CD99, CDC42SE2, CDK2AP2, CENPX, CFL1, CFLAR, CFP, CHMP2A, CIRBP, CLEC4A, CLEC4G, CLIC1, COL6A1, COL6A2, CORO1B, COX17, COX5A, COX5B, COX6A1, COX6B1, COX7A2, COX7B, COX8A, CPM, CPVL, CRIP1, CSF1R, CST3, CSTB, CTSH, CTSS, CXCL2, CXCL3, CXCL8, CXCR4, CYBA, CYBB, CYLD, CYTIP, DDT, DDX3X, DDX5, DPH3, DUSP2, DYNLL1, EEF1A1, EEF1G, EEF2, EIF3E, EIF3F, EIF3H, EIF3L, ELOB, EMP1, EMP3, ENO1, EPB41L2, EVI2B, F13A1, FCER1G, FCGR2A, FGL2, FKBP1A, FKBP2, FNBP1, FOSB, FRMD4B, FTH1, FTL, FUS, FYB1, GADD45B, GBP2, GIMAP4, GLA, GLG1, GLUL, GNG5, GPNMB, GRN, GSTK1, GTF2H5, H1-0, HCFC1R1, HEXA, HLA-A, HLA-B, HLA-C, HLA-DMB, HLA-DPA1, HLA-DPB1, HLA-DQA1, HLA-DQB1, HLA-DRA, HLA-DRB1, HLA-DRB5, HLA-E, HNRNPU, HSBP1, HSP90B1, HSPA8, ICAM1, ID2, IER3, IFI27, IFI27L2, IFITM1, IFITM2, IFITM3, IGBP1, IL10RA, IL18, IL1R2, IL32, IL4I1, INSIG1, IQGAP2, IRF8, ISCU, ISG15, ITGB2, JAML, JMJD1C, JUN, JUNB, KCNMA1, KDM6B, KLF4, KLF6, KMT2C, KRT14, KRT16, KRT5, KRT6A, KRTCAP2, KRTDAP, LAIR1, LAMTOR2, LAT, LCP2, LDHA, LDHB, LGALS1, LGALS2, LGALS7B, LGMN, LILRB4, LIMD2, LIPA, LMNA, LSM7, LTA4H, LTB, LY6D, LYZ, MAL, MAP3K8, MAPKAPK3, MARCKS, MCL1, MERTK, MICOS10, MICOS13, MIF, MIS18BP1, MMP19, MMP9, MPEG1, MRC1, MRPL24, MRPL52, MRPL57, MRPS12, MS4A7, MT-ATP6, MT-ATP8, MT-ND1, MT-ND3, MT-ND4, MT-ND4L, MT1X, MT2A, MTCH2, MTLN, MX1, MYC, MYL6, MYLIP, MYO1G, N4BP2L2, NAA38, NAP1L1, NCOA4, NDUFAF3, NDUFB2, NDUFB7, NDUFS5, NDUFS6, NDUFS8, NDUFV2, NDUFV3, NEDD8, NFE2L2, NFKBIA, NFKBIZ, NHP2, NIBAN2, NME1, NME2, NOP10, NOP53, NPC2, NR1H3, NR4A2, NR4A3, NUDT16, OAZ1, OST4, OSTC, PASK, PCMTD1, PDCD5, PDE4B, PDIA4, PDXK, PFKFB3, PHACTR1, PHPT1, PIM2, PLA2G2D, PLA2G7, PLAUR, PLEK, PLP2, PLTP, PMP22, PNISR, PNRC1, POLR2L, POMP, PPDPF, PPIB, PPIF, PPP1R15A, PPP1R15B, PRKCB, PSAP, PTGDS, PTPRC, RAB31, RAB5C, RACK1, RBPJ, RBX1, RCAN1, RCSD1, REL, RESF1, RGS1, RGS10, RGS2, RNASE1, RNASET2, RNF130, RNF19A, RNF213, ROMO1, RPL13, RPL13A, RPL17, RPL18, RPL19, RPL23, RPL23A, RPL26, RPL30, RPL34, RPL35, RPL36, RPL37, RPL4, RPL6, RPL7, RPS14, RPS15A, RPS18, RPS2, RPS20, RPS23, RPS25, RPS27, RPS27L, RPS29, RPS3A, RPS4X, RPS9, RSRP1, S100A10, S100A11, S100A2, S100A4, S100A6, S100A7, S100A8, SARAF, SAT1, SDC2, SDC3, SEC61B, SEC61G, SELENOP, SELENOW, SEPTIN6, SERF2, SERPINA1, SERPINB4, SERPING1, SESN3, SF3B2, SGK1, SH3BGRL3, SLA, SLC25A6, SLC2A3, SLC40A1, SLFN5, SNRPD2, SNRPG, SNU13, SOD2, SQSTM1, SRM, SRSF5, STAB1, STAT1, TAGAP, TAX1BP1, TBCA, TERF2IP, TFRC, TGFBI, TIMD4, TMA7, TMED2, TMEM167A, TMEM243, TMIGD3, TMSB10, TMSB4X, TMT1A, TNFAIP2, TNFAIP3, TNFRSF4, TNFSF10, TNFSF13B, TOMM5, TPM4, TPR, TPT1, TRIR, TSPO, TUBA1B, TUBB, TXN, TXNDC17, TYROBP, UBC, UBD, UBL5, UQCC2, UQCR10, UQCR11, UQCRQ, UTRN, VAMP5, VAMP8, WSB1, YWHAE, ZEB2, ZFP36, ZFP36L1, ZNF267, ZNF292, ZNF331

Column: 12943_2021_1419_MOESM15_ESM.xls-C11_KC-2-Unnamed_0; 12943_2021_1419_MOESM15_ESM.xls-C11_KC-2-Gene
Caption: the type-1-associated chemokines CXCL9 and CXCL10 in myeloid cells, fibroblasts and endothelial cells (Tables S**14**)  Additional file 15: Table S14
Genes (364): ACP5, ACTN1, ADH5, ADIRF, ALDH2, ALDOA, ANGPTL4, ANK3, ANP32B, ANXA1, AP2S1, APOL3, AQP3, ARF5, ARHGAP29, ARL6IP4, ARL6IP5, ATF3, ATF5, ATP1B3, ATP2A2, ATP5F1A, ATP6V1G1, BHLHE40, BNIP3, BTG3, C11orf98, CARHSP1, CBR3, CCDC124, CCND1, CCNL1, CD24, CD3E, CD59, CD74, CD9, CDH3, CHP2, CIAO2B, CLIC1, CMIP, CNFN, COMT, COMTD1, COX5A, COXFA4L2, CRB3, CRIP2, CSTA, CSTB, CTBS, CTNNBIP1, CTSD, CTSL, CUTA, CXCL13, DAPL1, DBI, DDX5, DEGS1, DEGS2, DHRS7, DNAJA1, DNAJB4, DSG3, DUOX1, DUOXA1, EEA1, EEF1A1, EEF1B2, EEF1G, EGLN3, EIF3E, EIF3F, EIF3L, EIF5, EIF5A, ELF2, ELOVL1, EML4, EPHB6, EPHX2, ETFA, ETHE1, EWSR1, FABP5, FABP7, FKBP2, FNTA, FOSL1, FTH1, FUS, FYB1, GADD45B, GALK1, GATM, GBP1, GBP2, GFUS, GID8, GJB2, GNG5, GPNMB, GPR15LG, GPX3, GPX4, GSTP1, GTF2B, H1-4, H2AX, H3-3B, H4C3, HES1, HIGD1A, HINT2, HLA-A, HLA-DQB1, HLA-DRA, HLA-DRB1, HNRNPA1, HOXA9, HSP90AB1, HSPA2, HSPB1, ID2, ID3, IDH2, IER3, IFI27, IFI27L2, INPP1, INSIG1, IRF1, ISCU, ITGB1, JTB, JUN, JUNB, KLK10, KLK11, KLK7, KLK8, KRT1, KRT10, KRT14, KRT16, KRT17, KRT2, KRT6A, KRT6B, KRT6C, KRTDAP, LAMTOR4, LBHD2, LDHA, LDHB, LIMD2, LTF, LY6D, LY6G6C, LYPD5, MALL, MAP1B, MAP2K2, MAP3K8, MAPT, METTL26, MIF, MMP28, MPG, MPZL2, MRPL41, MRPS34, MRPS6, MT-ATP8, MT-ND1, MT-ND4L, MT-ND5, MT-ND6, MT1G, MT1X, MTDH, MTLN, MYC, MYDGF, MYL6, MYO1C, NACA, NDRG1, NFKBIA, NIBAN2, NINJ1, NIPSNAP1, NOP53, NOP58, NUAK1, OXA1L, PABPC1, PALMD, PDIA3, PDZK1IP1, PERP, PFN1, PGF, PGLS, PHGDH, PIM1, PKP1, PLA2G2F, PLA2G3, PLA2G4E, PLAAT4, PLAT, PLLP, PLP2, PLSCR3, PMAIP1, PMP22, PMPCB, PNISR, PNN, PNRC1, POLD4, POLR3E, PPDPF, PPIA, PPIC, PPL, PPP1CC, PPP1R15A, PRSS22, PRSS27, PRSS3, PRSS53, PSME1, PYURF, RAB10, RAB25, RAB31, RACK1, RHEB, RHOB, RHOC, RNF144B, ROMO1, RPL10A, RPL13, RPL13A, RPL15, RPL17, RPL18, RPL21, RPL22, RPL23, RPL23A, RPL24, RPL26, RPL27, RPL27A, RPL29, RPL3, RPL30, RPL32, RPL34, RPL37, RPL37A, RPL38, RPL4, RPL5, RPL6, RPL7, RPL9, RPLP0, RPS11, RPS14, RPS15A, RPS16, RPS18, RPS19, RPS19BP1, RPS2, RPS20, RPS23, RPS24, RPS25, RPS27, RPS27A, RPS29, RPS3, RPS3A, RPS4X, RPS6, RPS7, RPS9, RPSA, RSRP1, S100A10, S100A11, S100A6, S100A7, S100A7A, S100A8, S100A9, S100P, SAT1, SBSN, SCEL, SDC1, SDCCAG8, SEC61B, SEC61G, SELENOP, SELENOW, SERF2, SERPINB1, SERPINB12, SERPINB4, SH3BGRL, SH3BGRL3, SLC25A39, SLCO4A1, SLURP2, SMAGP, SMIM5, SNX2, SOD1, SOX4, SPAG16, SPRR1B, SPRR2A, SPRR2D, SPRY1, SPTSSA, SQSTM1, SRSF5, SULT2B1, SUSD4, TGM1, THEM5, TINCR, TLCD3A, TMEM141, TMEM45A, TMEM45B, TMEM79, TMPRSS4, TMSB10, TNFAIP3, TPI1, TPPP3, TPR, TRAPPC5, TRAPPC6A, TRIM22, TRIR, UBALD2, UQCRC2, UQCRFS1, VKORC1, XPA, ZC2HC1A, ZFP36, ZFP36L1

Column: 12943_2021_1419_MOESM15_ESM.xls-C12_KC-3-Unnamed_0; 12943_2021_1419_MOESM15_ESM.xls-C12_KC-3-Gene
Caption: the type-1-associated chemokines CXCL9 and CXCL10 in myeloid cells, fibroblasts and endothelial cells (Tables S**14**)  Additional file 15: Table S14
Genes (556): ACTB, ACTN1, ADIRF, AGTRAP, AHCY, AIMP2, AK1, AK2, AKIP1, ALDH2, ALDOA, ALG3, ANAPC11, ANGPTL4, ANXA5, ANXA8, AP2S1, APEH, APRT, AQP3, ARL2, ATF3, ATOX1, ATP5F1C, ATP5F1E, ATP5MC1, ATP5MC3, ATP5ME, ATP5MF, ATP5MG, ATP5MJ, ATP5MK, ATP5PB, ATP5PD, ATP5PF, ATP6V0B, AUP1, AURKAIP1, BAIAP2, BAIAP3, BANF1, BCAM, BLVRB, BOLA3, BRK1, BSG, BTG2, BTG3, C11orf98, C12orf75, C1QTNF1, CA2, CACYBP, CALML3, CALR, CAPG, CAPN1, CAVIN3, CBR3, CCDC124, CCL27, CCNL1, CCR7, CCT3, CCT5, CD151, CD247, CD37, CD3D, CD3E, CD3G, CD48, CD52, CD59, CD63, CD79A, CD81, CD9, CDC37, CDK4, CENPX, CEP15, CFL1, CHCHD2, CIB1, CISD2, CLIC1, CLTB, CNIH1, COA3, COPS9, CORO1A, COX5A, COX5B, COX6A1, COX6B1, COX7A2, COX7B, COX8A, COXFA4, CRIP1, CRIP2, CSNK2B, CST3, CSTB, CTSC, CTTN, CXCL13, CXCL14, CXCR4, CYB5A, CYBA, CYCS, CYLD, DCAF6, DCTPP1, DDT, DDX21, DMKN, DPM2, DSTN, DTYMK, DUOXA1, DYNLL1, DYNLT1, EBNA1BP2, EBP, ECHS1, EDF1, EEF1A1, EIF1AX, EIF2S2, EIF3E, EIF3F, EIF3K, EIF3L, EIF4E, EIF4EBP1, EIF6, ELOB, EMC4, EMP2, ENO1, ERG28, ERH, ETHE1, EVL, EXOSC5, EZR, FABP7, FAU, FIS1, FKBP1A, FKBP2, FOSB, FOSL1, FTH1, FTL, FUOM, FXYD3, FYB1, GALE, GAPDH, GFUS, GGCT, GIMAP4, GIMAP7, GINS2, GJB5, GLRX3, GNAI3, GNG5, GPNMB, GPR183, GSTP1, GTF3C6, H1-0, H1-3, H2AZ1, HES1, HIGD1A, HINT1, HMGN2, HNRNPF, HOPX, HOXA9, HPRT1, HSBP1, HSD17B10, HSP90B1, HSPA8, HSPD1, HSPE1, ICAM3, IFI27, IFITM3, IL16, ISOC2, ITGA6, ITGB2, JUNB, KDELR1, KMT2E, KRT14, KRT15, KRT16, KRT17, KRT31, KRT6A, KRT6B, KRT6C, KRTCAP2, KRTDAP, LAMTOR1, LAMTOR2, LAPTM5, LAT, LCK, LDHA, LGALS1, LGALS3, LGALS3BP, LGALS7, LGALS7B, LIMD2, LRRC59, LRRN3, LSM2, LSM4, LSM6, LSM7, LTB, LY6D, LYPLA2, MAL, MANF, MAP1LC3B, MAP3K8, MAPK13, MEA1, MIB2, MICOS10, MICOS13, MIEN1, MIF, MORF4L2, MPG, MPHOSPH6, MPZL2, MRPL11, MRPL14, MRPL17, MRPL18, MRPL20, MRPL24, MRPL27, MRPL34, MRPL4, MRPL41, MRPL43, MRPL52, MRPL57, MRPS12, MRPS15, MRPS21, MRPS6, MT-CO3, MT-ND1, MT1E, MT1G, MT1H, MT1M, MT1X, MT2A, MTCH2, MTLN, MYCBP, MYL6, NAA38, NDUFA1, NDUFA11, NDUFA6, NDUFA8, NDUFAB1, NDUFB11, NDUFB2, NDUFB3, NDUFB4, NDUFB6, NDUFB7, NDUFB9, NDUFC2, NDUFS3, NDUFS5, NDUFS6, NDUFS7, NDUFS8, NEDD8, NEDD9, NFKBIZ, NHP2, NME1, NME2, NOP10, NOP16, NOP53, NPM3, NQO2, NUDT1, NUPR1, OAZ1, ORMDL2, OVCA2, PA2G4, PABPC1, PACSIN3, PAGR1, PAM16, PARK7, PASK, PDAP1, PDCD5, PDPN, PDZK1IP1, PEBP1, PELI1, PEMT, PFDN6, PFN1, PGAM1, PGLS, PHB1, PHLDA2, PHPT1, PIM2, PKM, PLEKHJ1, PLP2, PLSCR1, PMAIP1, PNRC1, POLR2I, POLR2K, POLR2L, POMP, POP7, PPA1, PPCS, PPDPF, PPIB, PPIC, PPP1CC, PRDX3, PRDX4, PRDX6, PRR13, PRXL2A, PSMA2, PSMA7, PSMB2, PSMB3, PSMB5, PSMB6, PSMB9, PSMC3, PSMD8, PSME2, PSME3, PSMG1, PTGES, PTGES3, PTMA, PTPRC, PTPRCAP, PYCARD, RAB13, RAB25, RAB38, RAB5C, RAD23A, RALBP1, RAN, RBL2, RBX1, REL, RER1, RHOA, RHOC, RNF19A, RNH1, ROMO1, RPA3, RPL10A, RPL13, RPL13A, RPL22L1, RPL23A, RPL27A, RPL3, RPL30, RPL7, RPL9, RPP21, RPS14, RPS15A, RPS17, RPS18, RPS19BP1, RPS2, RPS20, RPS25, RPS27, RPS27L, RPS29, RPS3A, RPS6, RSU1, RTL8C, RUSC1, RWDD1, S100A10, S100A11, S100A14, S100A16, S100A2, S100A6, S100A7, S100A8, S100A9, SARAF, SAT1, SBSN, SCOC, SDHC, SEC61B, SEC61G, SELENOH, SELENOS, SELENOW, SELL, SERF2, SERPINB1, SERPINB13, SERPINB3, SERPINB4, SERPINF1, SFN, SH3BGRL3, SIVA1, SLC1A5, SLC25A3, SLC25A5, SLC2A3, SLIRP, SMIM12, SNRNP70, SNRPD1, SNRPF, SNRPG, SNU13, SNX17, SON, SPINK5, SPINT2, SPRR1B, SPTSSA, SQSTM1, SRA1, SRP9, SRSF2, SRSF3, SRSF5, SSR3, SSR4, STEAP4, STOML2, STRAP, SUB1, SUCLG1, SURF2, TAGLN2, TALDO1, TBCB, TGFBI, THBS2, TIMM13, TIMM17B, TIMM8B, TIMP1, TIPARP, TKT, TMA7, TMBIM1, TMBIM4, TMED10, TMED2, TMEM141, TMEM147, TMEM208, TMEM45A, TMEM79, TMSB10, TNC, TNFAIP3, TNFRSF18, TNFSF10, TOB1, TOMM22, TOMM5, TOR1AIP2, TOX, TPI1, TPM3, TPPP3, TPR, TRAF3IP3, TRAT1, TRIR, TRMT112, TSPAN4, TSPO, TUBA1A, TUBA1B, TUBA4A, TUBB, TUBB4B, TUBB6, TUFM, TXN, TXNDC17, TXNIP, TYMP, UBAC1, UBC, UBE2A, UBE2L6, UBL5, UQCC2, UQCR10, UQCR11, UQCRC1, UQCRFS1, UQCRQ, VAMP3, VDAC1, VDAC2, VSIG10L2, WDR83OS, YIF1A, YWHAB, YWHAQ, ZFP36, ZFYVE21, ZNF428, ZNF593, ZNF800

Column: 12943_2021_1419_MOESM15_ESM.xls-C13_TC-7-Unnamed_0; 12943_2021_1419_MOESM15_ESM.xls-C13_TC-7-Gene
Caption: the type-1-associated chemokines CXCL9 and CXCL10 in myeloid cells, fibroblasts and endothelial cells (Tables S**14**)  Additional file 15: Table S14
Genes (42): ANXA1, ATP5F1E, B2M, CD79A, CRIP1, CST3, CSTB, CXCL13, EEF1A1, FCER1G, GCA, GLUL, HLA-B, HLA-C, IFITM3, LGALS1, LTB, MAL, MS4A1, MS4A6A, MT-ND4L, MT2A, PIM2, RPL10A, RPL13, RPL13A, RPS15A, RPS18, RPS2, RPS25, RPS29, S100A10, S100A11, S100A4, S100A6, S100A8, S100A9, SH3BGRL3, SQSTM1, TMSB10, TMSB4X, VIM

Column: 12943_2021_1419_MOESM15_ESM.xls-C14_EC-1-Unnamed_0; 12943_2021_1419_MOESM15_ESM.xls-C14_EC-1-Gene
Caption: the type-1-associated chemokines CXCL9 and CXCL10 in myeloid cells, fibroblasts and endothelial cells (Tables S**14**)  Additional file 15: Table S14
Genes (349): ACTB, ACTG1, ADAMTS1, ADAMTS9, ADM5, ANKRD10, ANKRD29, APOL3, APRT, ARF5, ARHGAP29, ARID4B, ATF3, ATF5, ATOX1, ATP5F1E, ATP5MC1, ATP5MC2, ATP5MF, B2M, BHLHE40, BIRC3, BOLA3, BTN2A2, BTN3A3, C11orf98, CALD1, CCDC186, CCDC3, CCDC85B, CCL23, CD34, CD59, CD74, CDC42EP3, CETP, CFI, CFL1, CH25H, CHCHD2, CHD2, CIAO2B, CIRBP, CLDN15, CLEC3B, COX20, COX5A, COX5B, COX6B1, COX7A2, COX8A, CPTP, CRIP1, CTNNAL1, CTSH, CTSS, CX3CL1, CXCL10, CXCL11, CXCL13, CXCL9, CYGB, CYYR1, DDX5, DEPP1, DLC1, DYNLL1, ECSCR, EEF1B2, EEF1E1, EHD4, EIF2S3, EIF3F, EIF4EBP1, EIF6, ELOB, EMP1, ENO1, ENPP2, ENY2, ESAM, F2R, FAU, FILIP1L, FKBP1A, FNBP1, FRMD4A, FTH1, FTL, FYB1, G0S2, GADD45B, GAPDH, GBP1, GBP2, GBP4, GNG5, GOLGA4, GOLGB1, GPX4, GSN, GTF2A2, H1-0, H1-4, HES1, HIGD1A, HLA-A, HLA-B, HLA-C, HLA-DPA1, HLA-DPB1, HLA-DQA1, HLA-DQB1, HLA-DRA, HLA-E, HLA-F, HNRNPDL, HSPA2, HSPB8, HSPD1, HSPE1, ICAM1, ID3, IFI44L, IFI6, IFITM2, IFITM3, IGFBP4, IGFBP7, IL33, IRF1, ISCU, JUN, JUNB, KLHL24, KRT14, KRT16, KRT6A, KRTCAP2, KRTDAP, LAP3, LCN6, LDHA, LGALS7B, LGALS9, LMCD1, LMO4, LPAR6, LRRFIP2, LSM7, LY6D, MARCKS, MAT2B, MEF2A, MEF2C, MEOX2, MICOS13, MIF, MPZL2, MRPL20, MRPL41, MRPL52, MRPS24, MT-ATP8, MT-CO1, MT-ND1, MT-ND5, MT-ND6, MT1E, MT1M, MT1X, MT2A, MTLN, MYDGF, MYL6, MYL9, MYLK, N4BP2L2, NAA38, NCEH1, NCOA7, NDUFAB1, NDUFAF3, NDUFB11, NDUFB2, NDUFS5, NDUFS6, NEDD8, NHP2, NME1, NME2, NNMT, NOP16, NUAK1, NUAK2, NUDT16, OPTN, OST4, PAM16, PARP14, PASK, PDCD5, PDIA3, PDLIM1, PECAM1, PERP, PFDN2, PFN1, PIK3IP1, PKM, PLA1A, PLK2, PLP2, PNRC1, POLR2F, POLR2L, POMP, PON2, POSTN, PPIA, PPIB, PPP1CC, PRCP, PRDX1, PRKD2, PRRC2C, PRSS23, PSMA7, PSMB3, PYURF, RABAC1, RAI14, RAMP2, RAN, RAPGEF5, RBP5, RBX1, RELL1, RESF1, REXO2, RGS16, RIGI, RNF19A, ROMO1, RORA, RPL22L1, RPL28, RPL35, RPL36, RPL36A, RPL39, RPL8, RPLP1, RPLP2, RPS10, RPS12, RPS15, RPS17, RPS19, RPS2, RPS26, RPS28, RPS5, RPS8, RPSA, S100A10, S100A11, S100A4, S100A6, S100A7, S100A8, S100A9, SAT1, SCARB1, SEC61B, SEC61G, SELE, SELENOH, SELENOW, SERF2, SERP1, SERPINB4, SERPINB9, SERPING1, SH3BGRL3, SLC25A5, SLC2A3, SLCO2A1, SLFN5, SMAD1, SNRPD1, SNRPE, SNRPF, SNRPG, SNU13, SNX3, SOX4, SPARC, SPARCL1, SPRY1, SPTBN1, SQSTM1, SRM, SRSF5, SYNE2, TAGLN, TAGLN2, TANK, THRAP3, THY1, TIMM10, TIMM13, TKT, TMA7, TMED2, TMEM256, TMSB10, TMSB4X, TNFAIP3, TNFSF10, TNXB, TOMM5, TOMM7, TRIM16, TRIR, TSPAN15, TSPAN18, TSPAN7, TSPO, TUBB6, TXN, TXNDC17, TXNIP, UBD, UBE2J1, UBE2L6, UPP1, UQCR11, UQCRQ, UTRN, UVRAG, VIM, WARS1, WASF2, YPEL2, ZFP36, ZFP36L1, ZFP36L2, ZYX

Column: 12943_2021_1419_MOESM15_ESM.xls-C15_FB-3-Unnamed_0; 12943_2021_1419_MOESM15_ESM.xls-C15_FB-3-Gene
Caption: the type-1-associated chemokines CXCL9 and CXCL10 in myeloid cells, fibroblasts and endothelial cells (Tables S**14**)  Additional file 15: Table S14
Genes (611): AADAC, ABCA6, ABCA8, ABCA9, ACOT7, ACTB, ACTG1, ACTR3, ADD3, ADH1B, ADI1, ADIRF, AIMP2, AKAP12, ALDH1A1, ALKBH7, ANAPC11, ANGPTL1, ANKRD50, ANPEP, APP, APRT, AQP1, ARF4, ARHGDIA, ARPC1B, ASPH, ASS1, ATF3, ATF4, ATOX1, ATP5F1E, ATP5MC1, ATP5MC3, ATP5MJ, ATP5MK, ATP5PD, ATP5PF, ATP6V0B, ATP6V1G1, AURKAIP1, B2M, BATF3, BCR, BEX3, BEX4, BHLHE40, BNIP3L, BOLA3, BST2, BTG2, C16orf89, C19orf53, C1QTNF1, C1QTNF3, C1R, C1S, C3, CALR, CBR3, CCDC124, CCDC146, CCDC80, CCDC85B, CCN2, CCN5, CCNL1, CCT3, CCT5, CCT6A, CCT7, CD151, CD34, CD44, CD55, CD59, CD68, CD9, CDC37, CDK2AP2, CENPX, CFB, CFD, CFL1, CHCHD2, CHI3L2, CHIC2, CHL1, CHRDL1, CIAO2B, CISD1, CISH, CLDN11, CLIC1, CLSTN3, CNIH1, CNIH4, CNN3, COA4, COL14A1, COL15A1, COL1A1, COL1A2, COL3A1, COL5A1, COL5A2, COL8A1, COPS6, COPS9, COX20, COX5A, COX5B, COX6A1, COX6B1, COX7A2, COX7B, COX8A, COXFA4, CPB1, CPQ, CPXM1, CPZ, CRABP2, CREB5, CRIP1, CRIP2, CRLF1, CRYL1, CSRNP1, CST3, CSTB, CTBS, CTHRC1, CTSH, CTSK, CTSL, CTSS, CXCL12, CXCL13, CXCL14, CXCL2, CXCL3, CYP19A1, CYP4B1, CYP7B1, DAAM1, DAD1, DBI, DCN, DDAH1, DDX21, DKK2, DNAJB4, DOK5, DPM2, DPT, DYNLL1, DYNLT3, EBF1, ECM1, ECM2, EEA1, EEF1A1, EEF1G, EFEMP1, EFEMP2, EIF1, EIF1AX, EIF3K, ELN, ELOB, ELOVL1, EMP3, ENO1, ENPP2, EPB41L2, EPHX2, EPSTI1, ERH, ETHE1, FAM20C, FAP, FAT1, FAU, FCGRT, FDCSP, FGF7, FGFR1, FHL1, FILIP1L, FKBP1A, FKBP2, FKBP5, FN1, FOS, FOSB, FOXP1, FRMD6, FSTL3, FTH1, FTL, FXYD5, FYB1, GADD45B, GALNT15, GALNT2, GAPDH, GEM, GLDN, GLT8D1, GLUL, GNG5, GNS, GPC3, GPNMB, GPR153, GPRC5A, GPRC5B, GPX3, GPX4, GRN, GSTP1, GYPC, H1-0, H3-3B, HES1, HEXB, HIGD1A, HILPDA, HINT1, HINT2, HLA-A, HLA-B, HM13, HNRNPA3, HNRNPDL, HOXC10, HP1BP3, HPGD, HSD17B10, HSD3B7, HSP90AA1, HSP90AB1, HSPA8, HSPB1, HSPB6, HSPB8, HSPE1, HTRA3, ICAM1, IER2, IER3, IFI27, IFI44, IFI44L, IFI6, IFIT1, IFIT3, IFITM2, IFITM3, IGFBP3, IGFBP4, IGFBP5, IGFBP7, IGSF10, IL32, IL33, IL34, IL6, IMP4, IRF1, ISCU, ISG15, ITGA5, ITIH5, ITM2A, ITM2B, JADE1, JPT1, JTB, JUN, JUNB, KLF2, KLF4, KRT14, KRT16, KRT5, KRT6A, KRTCAP2, KRTDAP, LAMA4, LAMTOR5, LCP2, LDHA, LGALS1, LGALS3BP, LGALS7B, LGMN, LHFPL6, LOX, LRP1, LRRC17, LRRC32, LRRC59, LSAMP, LSM4, LSM7, LUM, LY6D, MAGOHB, MANF, MAOA, MAP1LC3B, MAP1LC3C, MAP3K8, MARCKS, MBNL2, MDH2, MDK, MEDAG, METTL26, MFAP5, MGP, MGST1, MGST3, MICOS13, MIF, MITF, MME, MRGPRF, MRPL24, MRPL3, MRPL41, MRPL52, MRPS12, MRPS15, MRPS16, MRPS6, MT-CO1, MT-ND1, MT-ND2, MT1A, MT1E, MT1G, MT1M, MT1X, MT2A, MTCH2, MTLN, MVP, MX1, MX2, MYC, MYDGF, MYL6, NAMPT, NCALD, NDUFA11, NDUFA12, NDUFAF3, NDUFB11, NDUFB2, NDUFB6, NDUFB7, NDUFB9, NDUFS5, NDUFS6, NEDD8, NFIA, NFIX, NFKBIZ, NHP2, NINJ1, NME1, NME2, NNMT, NOP16, NOP53, NR4A2, NREP, NTRK2, OGN, OLFML1, OLFML3, OMD, OPTN, ORMDL2, OSR2, PA2G4, PAM16, PAMR1, PCMTD1, PCOLCE, PCYOX1, PDCD5, PDIA3, PDIA5, PDPN, PEMT, PFDN2, PFN1, PGK1, PGLS, PHB1, PHGDH, PLA2G2A, PLAAT4, PLAC9, PLBD1, PLIN3, PLP2, PLPP3, PLSCR1, PLSCR3, PLSCR4, PLTP, PODN, POLR2F, POLR2I, POLR2L, POMP, PPA1, PPIA, PPP1CA, PPP1CC, PPP1R15A, PRCP, PRDX1, PRELP, PRR13, PRRX2, PRSS23, PSAP, PSMA7, PSMB1, PSMB3, PSMB6, PSMC4, PSMC5, PSMD8, PTGDS, PTMA, PTX3, PYURF, RABAC1, RAD23A, RAN, RARRES2, RBM3, RBM8A, RBP5, RBX1, RER1, REXO2, RGS16, RHOA, RHOB, RHOBTB3, RHOC, RNH1, ROMO1, RPL13A, RPL22L1, RPL34, RPL35, RPL36, RPL36A, RPLP2, RPS10, RPS15, RPS17, RPS19, RPS2, RPS26, RPS29, RPS4X, S100A10, S100A11, S100A13, S100A2, S100A4, S100A6, S100A7, S100A8, S100A9, S1PR2, SASH1, SAT1, SCPEP1, SEC61B, SEC61G, SELENOP, SEMA3C, SERBP1, SERPINB4, SERPINF1, SERPING1, SFRP2, SFRP4, SFT2D1, SH3BGRL, SH3BGRL3, SIPA1L2, SLC25A3, SLC25A5, SLC29A1, SLC2A3, SLC35B1, SLC38A5, SLC39A14, SLC40A1, SLC5A3, SLFN5, SMIM12, SMOC2, SMPDL3A, SNRPB, SNRPD1, SNRPD2, SNRPE, SNRPF, SNRPG, SPARC, SPCS2, SPTBN1, SPTSSA, SQSTM1, SRA1, SRI, SRM, SRSF2, SRSF5, SSNA1, SSR3, STAT1, STEAP1, STEAP4, STRAP, SVBP, TAGLN2, TBCB, TCF4, TCF7L2, TCN2, TENT5A, TGFBR2, TGFBR3, THBS1, TIMM10, TIMM13, TIMP3, TKT, TMA7, TMBIM1, TMCO1, TMED2, TMED9, TMEM106C, TMEM119, TMEM120A, TMEM37, TMSB10, TMSB4X, TNC, TNFAIP3, TNFSF10, TNFSF13B, TOMM22, TOMM5, TPI1, TPM3, TPST1, TPT1, TRAPPC5, TRMT112, TSPAN8, TSPO, TUBA1B, TUBA1C, TUBB, TUBB4B, TUBB6, TXN, TXNDC17, TXNIP, TYMP, UBC, UBE2L6, UBL3, UBL5, UQCC2, UQCR11, UQCRC1, UQCRQ, VAT1, VDAC1, VDAC2, VIM, WNT2, XAF1, YIF1A, YIF1B, YWHAQ, ZBTB20, ZEB2, ZFP36, ZFP36L1, ZFP36L2, ZNF292, ZNF593, ZNRD2
